Paper: PMC5071887 (part 9 of 12)
Gene lists read by software from the paper's tables and supplementary files (Rummagene). Names were converted to human gene symbols, whatever the organism studied; row order is not kept.

Column: srep35270-s5.xls-kidney_0_1_hESC-Gene
Caption: Supplementary Table 1-4
Genes (2071): SCNN1G CALML6 RSBN1 S100A12 ZNF385D MMACHC CRLF1 PLIN3 MAP4 FCRL6 ZNF486 LSAMP FOXD2 RPRM TYMP YIPF1 E2F2 CARD19 CAMK1 ZNF652 TBC1D2B ANKRD54 ZNF239 IL24 TBX10 NFKBIB SEC22A ZC3H12A FSTL1 AMPD2 PARP9 NDUFB10 POLR3C WLS TAF5L CCR2 SRCIN1 ELF3 SESTD1 SCAP NEDD9 OR6Y1 ACR KRTAP5-4 MYL1 ATXN1 ZNF737 EMX1 TMEM186 ZSCAN12 EIF3K SLC35D2 YARS1 SYT2 C1QC HSD3B1 VMA12 TIMM50 ITPKC CLEC2D DHDDS SLC5A5 KLHL17 ATXN10 PLEKHM2 SLC24A2 GPATCH2 CASP1 GUCA1C KIF21B C1orf116 TMEM69 DHCR24 HK2 TTC13 APOB SLC22A15 STX5 PIGV PIK3R2 CX3CR1 S100A7A EPS8L3 GABBR1 PLCL2 KRTAP5-9 CLEC4F DAP3 SNX27 YIF1B H2AC21 IL18 USF3 PRSS50 HLA-DPB1 NSUN7 GPR157 SYCE3 UBE2E2 NIPAL3 LYZL4 SHE MTF2 MPZL3 PTPN22 ITGA10 CREB3L4 SLC45A1 OXSM NUDT22 SMARCD1 ANKFY1 OR52N4 ZNF624 TRAK1 SPAG17 NHLH1 MKNK1 ENPP4 TCTA MRGPRX2 RHO DARS2 SFT2D2 KRTAP5-7 ALPL APTX UNC45A TADA2A CAPZA1 WDR3 VEGFA ALLC RPL11 TFAP2B NAA50 ALX3 NCDN TPRN TEX55 ZNF181 KRTAP4-3 TSSK6 RAB3A CCDC13 UAP1 TTLL7 IQCF1 SNAPIN YWHAH CHRNA10 SHC1 SV2A AOC3 IDH2 TST ALKBH6 MTMR11 COPE TBX21 IL16 NUAK2 ZNF676 REN TUFT1 APOBEC3G LRFN4 C3 ARHGAP42 C16orf96 LTAP1 ANKRD53 TMEM203 DNAJC21 ZNF592 ZBTB39 DIPK1A SERTAD2 NMI UGCG NRDC EEF2K RXRB PLXNB1 IPO9 PGC PSMD8 LRIF1 SLC25A17 KRT17 KCNH1 OR4C3 TMEM63A GSDMB OR9Q1 UBE3C RAD51AP1 KLF17 PHC2 FNBP1L TTC22 ZNF585A DPPA2 MRPL17 ESR1 ZFYVE9 DNAI1 DEPDC1 FBLN1 TMEM63B IL2RB ACMSD CALCRL KDM1A ANKK1 DLGAP3 ANGPTL7 KIF12 ZNF90 NXPH1 SNX7 TMEM135 NBPF15 RNF220 MRGPRG P2RY11 PPP1R8 ZNF493 NAGS NUCB2 OR52B6 MMP13 PDIA5 PIP5K1A CEBPG SPTLC1 UBXN7 GNMT TRIM62 USF2 TYRP1 WTIP ICAM4 CXCR4 LIN9 QPRT CAP1 PDZK1 AK2 DPP7 COL9A2 GPR156 DMRTB1 WDR26 GRAMD1A C1orf146 PUM3 CTSD SLC10A2 TTPAL CPPED1 CUX2 FAM110C PIWIL1 FRMD3 FFAR2 KCNN3 KRTAP29-1 ZBTB16 LRRN1 ANKRD42 ANKRD18B FRS3 LRRC8C NUP50 NCK2 POLR3GL SLC30A1 SESN2 PARP15 PAAF1 TGFA IBA57 NOX4 WRAP73 LGALS13 UBXN10 TMEM97 RPSA2 BCAR3 OSTF1 FAM167B RNF123 UBA2 TMTC3 NPPB KITLG MRPS10 LYSMD1 PGAP2 TMEM39A HEXIM1 COL24A1 INTS3 NHSL3 SYT9 ARL6IP4 WIPF2 C19orf12 XIRP1 RAB3B PLOD1 TMEM167B APOA5 ELOA RSPO1 ZNF678 RPL6 LIX1L CLCN6 NDUFA7 CD84 PYHIN1 FANCG CCL3 ZNF568 GJB5 DDOST STK40 CLEC4M NKIRAS2 SLC5A1 R3HDML CACHD1 NR1I3 EPB41 ANXA5 TCF21 ADAP2 DAPK3 PSMA5 PIGS MAPKAPK5 POGZ PTPRCAP ATP8B3 GPN2 AGRN MON1B PTPRR SNAP47 APOC3 ANKRD49 RAET1L MOB2 TNFRSF10C NECAP2 TENT5B ADAMTS9 GNAI3 PINK1 ZNF791 C6orf163 GJC2 PSMD3 IRF8 OR10K2 PIM3 FHIP1B ADAMTSL1 OR5AK2 NT5C1B SEC22C NOP58 IP6K1 DHCR7 PPME1 DENND2B PACSIN1 NOL8 EXD3 KDM4A LSM1 PRELID3B CEP164 CNTNAP3B IFT38 ZDHHC18 GDF15 GNAT2 POLD4 NTRK2 HIKESHI NOB1 BAP1 KIRREL2 TENT5C FAM151A C1orf35 ZNF782 MRPL20 GBA1 ISG15 OSBPL7 WDTC1 HECTD3 FLVCR1 DCST2 PRODH2 NGF NPPA PPARD CHCHD4 DBNDD1 PDXP GNE RPS27 PIK3R4 NANS ENO1 GFRAL SNX9 FOXC2 C15orf61 MRGPRD PLA2G5 XPO5 BTF3L4 TSLIG2 PSMD4 STIM1 ACAP3 RABL2B USP7 FBXL2 UBR2 ACTMAP RNF114 DNAJC8 TM4SF19 PGLYRP4 IL36B UBE2V1 CFHR4 RGS2 ZPLD1 NTAN1 PRR14L CRTAP RCE1 ZNF627 NKAIN1 XPA ZNF462 GRHPR SPATA21 EXTL2 BNC2 TNPO2 SULT1C3 OR5L2 ZNF500 SLC5A7 SPAG16 TMEM52 C1orf159 C1orf122 ETF1 NAGLU MEAF6 PPIAL4G COMP RCC1 ATAD3B COL11A2 MRPL37 DIXDC1 IL18BP LAX1 PRKCD TMCO2 CAPNS1 PKP1 BEST4 ZNF507 NMNAT2 GABRP KCNK15 TMEM222 MUC5B OR56A4 SIKE1 ZMYM1 CCDC154 CRIPTO CTTN FBXW10B SAFB2 ZNF492 PITPNM2 NAA40 SH2B3 ZNF785 CHST8 ZNF420 EEIG2 KLF9 DMRTA1 SLC7A9 STAT5B S100A9 PHB1 MYBPHL LMX1B TAF12 H4C11 OPTC ROGDI MUC2 CSF1 OR13C4 KRTAP9-8 NDUFS5 CER1 DDX43 CD8A PHACTR3 YBX1 VLDLR EIF3C OTUD7B ZNF101 COLEC11 COPS3 TCEA3 TMCO4 DHRS7B PRR5-ARHGAP8 LMOD1 SLC17A5 C9orf57 TIA1 DCHS1 RNF7 PADI3 COQ5 GCNT1 ZNF691 PLIN2 ZNF561 SLC6A20 LSM14A INSL6 FAAP20 CLIC3 OR10A5 RNF150 CPNE9 ZNF658 C2CD3 OR5W2 IL1R1 KCNK17 ALKBH2 RDX MRPS15 SLFNL1 AIRIM TXNDC12 FAM174C OR2Z1 UXS1 FMOD FBXO42 FBLIM1 USP48 WDR77 AURKAIP1 SPTA1 STAT5A UBE2Q1 ZCCHC17 KCNAB2 FA2H PIK3C2A PTPRG MPV17L2 MOV10 OR9Q2 ATP1A1 SNRPC SLC16A1 GLIPR1 PGM1 BLZF1 SLC44A1 BYSL MRPL50 UQCRC1 SNAPC3 IL33R LITAF ZNF527 KRTAP4-1 TRNT1 UBA52 GLDC KRABD2 ODAD3 APOBEC3D CCL27 OR4F15 HAUS6 FAABTP CCS UROD AARS1 FAM76B FAM111A SEZ6L2 ATP8B2 DEPDC7 SNRPF ACO1 RPS3 CA6 TNFRSF1B EFNA4 S100A5 SPSB3 FGF8 OR52A1 PPP3CB THEM5 CEP85 FBP1 FAAH PRSS38 MAB21L3 PROK1 NBPF14 FBXO47 PPP1R1B RAB3D TTC12 BMP3 SMPD4 TBC1D23 RSPH9 IL12RB1 DMKN SCP2 SCN10A CITED4 PPP2R5D SSU72 ZNF729 ANKAR H2AC12 RAD23B NFYC SLC35B2 SPCS1 RNF19B APOA4 KIAA1614 LCE1F RPA2 MACF1 ARFGAP3 QRFPR REXO1 BFAR ARL6IP1 DNALI1 TMEM82 CNR2 DES KLC4 FAAP24 HEMGN ZNF165 CAPZB CATSPER4 DENND2C GRHL3 TTLL6 TSHZ3 RFPL2 AKR1A1 IMPG2 HTR1D MMP28 VANGL1 KIF24 PTP4A2 LRP8 RNF144A PTPN7 SLFN13 UBAP2L HNRNPL FBL KRT36 OTUD3 GPD1L RIF1 GOLT1A YY1AP1 TSPYL1 MRPL35 MASP2 FAM78B SLC67A2 TMEM108 YTHDF2 OTX1 ANP32E SLC6A5 GTF3C3 NSUN4 GPR137 DGAT2 PARP14 ODAD4 PAM16 ZNF286A ZNF687 LRRC46 FHL2 MYCT1 OR2B6 EBLN2 RHBDL2 SLC22A8 LBH ZMYND12 C11orf58 CPT1A TGFB2 HLA-DQA2 BMAL1 STOML1 PPP3R2 KANK4 STMN1 CDKN2B SLC5A4 WNT3A ZNF566 HENMT1 NPR2 FIGLA FBXO10 PAFAH2 TBCC ETV7 ZBTB8B ADGRB2 FAM187B BRICD5 OR6K3 ARRDC4 BTNL2 NRAS TM9SF2 LHX1 RFT1 UBR4 CNKSR1 RGS7 KRTAP4-6 FAM76A LACTB IGSF21 DEUP1 OR51I2 TKFC JTB NOL9 HSPBAP1 ZBED5 COL27A1 ELAPOR1 CELA3A ANGPTL6 NADK SPRR3 S100A14 SLC22A13 RAD9B ADM2 SCN1B DDX39B GPR39 ANAPC2 VPS45 GPR108 C22orf23 CSRP2 ZZEF1 MAN1B1 SHISA4 MEF2A TRANK1 LMF2 TCHH PGAP3 GALE B4GALT5 PPIH TIE1 EYA3 OR56A1 METTL6 CZIB PIP5K1B DENND5A ARHGAP17 S100A10 RAB26 LAMTOR1 B3GNT3 GLIS1 SLC17A6 SLC39A1 RHEX ATG7 TRIP6 KRT15 ZNF536 CPLANE2 KNTC1 PRPF38A CBLB VPS52 TMEM51 NIPSNAP3B GRIN1 KRTAP1-5 MRGPRF TSPAN1 PRPF4 TAL1 LRRC52 PBX4 BFSP2 TRAP1 FBP2 MIIP WDR88 RCOR2 LRIT3 CCNL2 VILL TMEM53 GADL1 CCNE1 MTHFR OR51I1 IFNA8 VCP MUC1 EAF1 INPP5B COL8A2 OTUD6A SPDEF TINAGL1 FBXL19 COPA MIX23 SYNCRIP KCNH4 KLC2 DEGS1 OXNAD1 ESRRG CD3E NIT2 ALDH9A1 SH3YL1 ICA1L SIK3 NME1 MLLT6 LCE4A EZH1 C19orf38 ZNF683 RD3 OPRD1 HOXC10 LRRN4CL NOMO2 KCNQ4 SYPL2 HSD17B8 CIP2A IL22RA1 SYF2 GINS1 LDLR NCSTN KCNA10 LPAR1 ABCA2 IRF2BP2 RERE SMAP2 MYLK PIGM SULT1A2 WNT4 IL6R DIRAS1 KRTAP5-2 PEF1 RRP8 SH3GLB1 POLR2I EEF2 FAF1 RAB34 MBD3L1 CAPN8 ADAM15 PHF1 OR2C1 ATP2A1 WDR5B S100PBP VWA5B1 IL18R1 UBIAD1 CAMTA1 PARK7 MMP3 ZBTB40 B4GALNT4 OR8J1 CYLC2 RGS21 TAGLN3 CR1 NUP153 SAMD4B TTLL3 MAGOH GPBP1L1 DLG4 FUT3 PTGDS RABIF PISD WNT9A SSBP3 TRAIP CFLAR EIF2AK2 CNKSR3 PPP1CA COL16A1 ITIH3 PAX7 LDLRAD1 CHIT1 ALX1 ZNF563 TRIM33 ALDH1A3 MIB2 HECW2 CFAP276 TTC23 RNF128 CAMSAP3 CCDC30 MFSD6 FGF19 STARD3 ATP13A2 PDPK1 SPACDR ERRFI1 AIM2 FMNL1 FNDC8 FAM131C CENPN KPNA1 ECHDC2 B4GALT2 LTF CARNMT1 USP31 ZNF644 C1orf162 INTS5 RBM14 RAB3GAP1 WDPCP FADS3 TNNI1 TMEM80 TRPM5 ZNF792 RGS4 CACNA2D2 CNIH4 ZRANB3 MYCBP PIPOX ELAVL1 GATAD2A KIF27 ECE1 GINS2 NARS2 WASF2 STX17 RHOH TPM2 ABTB1 DISP3 H2BC21 IGSF11 ZNF675 NAA60 PTAFR IZUMO4 OR9G1 ZNF414 RUNX3 APEH UBXN11 HSD3B2 SH3RF3 PPP4R2 ZNF768 GRIP2 MED24 GPR27 TEKT2 ZYG11A HP1BP3 PLEKHN1 C4orf33 HTR6 ANKRD28 TDRKH MAPK3 EPHB2 ARPC1B ATP2B4 TAF13 NUDT16 REXO2 DNAH3 SCGB2A1 TXLNA LEFTY2 SPOCD1 EPHX2 GNL2 TM6SF2 SDF4 SLC16A8 NEK11 TIMM44 SSTR3 JAK3 GIPC3 PTPN23 GORAB CHI3L2 FMNL2 TXN ZNF93 DNAJB5 NFKBIZ SORT1 GMIP SPNS1 AKNAD1 CELF5 MRPL9 TCF3 DBX1 FSD1L WNT7A ATP5PB PLA2G2F OR10T2 LDLRAD2 LRRC19 C3orf18 OR2W1 ZNF514 PEAK3 MORN1 SLC25A38 DCDC1 SRARP LRFN3 CFAP144 KIF17 ETNK2 LIMS1 SLC41A3 PLEKHG5 PLA2G4A ZNF529 GSTA3 DNAH1 BRK1 ASRGL1 HDAC11 SPRR1B DCDC2B KRT31 ANKRD13D PTBP3 ARID1B OR8H1 ERP29 CNTN5 DMC1 NDUFA6 FBXO5 GFI1 PSD4 LBR KAT2A ZNF483 MRPS5 TMEM38B P4HTM ABL2 IFNA16 ANKS6 NFIL3 MTOR ST3GAL3 SLC35F3 FAM117B SGPP2 RNH1 ADORA3 NXNL2 RFFL DEAF1 NFU1 DNAJC25 ZBTB48 PRKAR2A CLCC1 KIF2C PHGDH GDAP2 CLDN25 SYNGAP1 SCYL3 LCE3D DENND2D NOXA1 TGFBR1 FCER1A RLN2 TNFAIP6 OR51B6 ELK3 LSR HSD17B1 CHIA ALDH1A1 FGD5 CRNN ZNF253 PIGO NUP98 ACP1 PLXNC1 ALOX12 ARMC6 LRRC2 FBXO41 HDHD3 PRDX1 XPNPEP3 PTX4 TIPE2 C2orf81 TAF11 RRAGA TAS1R1 PI4KB FIGNL1 LCE1A ZNF540 TSC2 LPAR2 RIC8B SLC25A42 DYNC1LI1 IL1B PRELP RLF SLC25A33 PPIE FDX1 PNMT LAPTM5 PRKCZ CD46 PLPPR2 TSBP1 TMC5 SLC1A1 TESK1 PLA2G2D APOA1 IFITM3 EVI5 OR8U3 F13B ZNF429 OR9G4 FCGR1A IGFLR1 P2RY2 ANO9 PIF1 FMO4 TUT1 SNRNP40 GALM COMMD9 FZD7 OR5M9 CHKA TMCC1 COX15 TMEM200B ZNF730 SAA4 KRT35 ZMYM6 GJB4 GGN PREB SLC36A4 ZNF436 SPIN1 KCNN1 GPR37L1 EPS8L2 HHATL COASY ST3GAL6 APOL5 GSTM2 STIMATE COX17 HINT2 ZBTB20 KRT13 CCND3 QTRT2 ZNF597 RCL1 TMEM50A TNFRSF4 KRT12 ZNF345 DYNC2LI1 APBA1 EPHX1 GRIN3A VTCN1 TMEM215 ETV4 SACM1L SPINDOC OR52W1 TREML4 NDUFB4 PDE8A PLEK ZNF254 FOXI1 CFDP1 JMJD4 HIPK1 LRIG2 CAVIN1 PYCR2 CAVIN4 ZNF605 CLCNKA C9orf43 CCDC73 CSRP1 OMD TAF8 SLC40A1 IFT74 ABHD12 RAB7A DUSP14 CD59 UBQLNL SYN1 PNPLA7 ANKRD20A1 CDHR5 NT5C1A CCKBR PLBD2 KRR1 COG8 BRD10 PADI1 SIGIRR TUBGCP6 RAF1 TMEM132C ZNF573 TSPAN19 CACNB4 CCDC27 TXN2 PGD DOCK7 PLXDC1 CELSR2 IL3 PITHD1 SHISAL2A ZCWPW2 CILP2 PLA2G7 CBX6 TSLIG1 CTRC ZNF205 ROR2 RNF208 RNF5 C1QTNF6 SETMAR OR5L1 WHRN C16orf46 NUDC GCC2 EPHA10 CCDC142 BTBD18 MRPL10 PPFIA4 CYB5R1 PRKCSH MUC15 TOP6BL CEP126 C1orf167 GGA1 NUDT17 RPL22 RFX8 TFAP4 ARHGEF10L DLK2 MARCHF2 SLC16A14 CFAP100 CLSPN NBPF20 UTS2 TMEM59 SEC61B ECSIT FKBP8 OR4X2 LUZP1 FADS1 KPRP GAST ENTREP1 PSEN2 GJA9 TAP1 PADI4 AMPD1 RPAP2 OR51B5 IFT70A AUNIP ZNF189 RUSC1 RAP1GAP ISYNA1 NPTXR ARPC1A SSNA1 RASSF7 POLR2L RNF149 ATP6V1B1 ABCC1 COG7 IL10RA ACLY MRGPRE ALCAM CD81 PPP6R2 NCCRP1 SYNC CYP1A1 ARHGEF3 SELENON SEPTIN1 KDM4C DPY19L3 CHRND PDC PSMA1 EGFL8 TCHHL1 TMOD1 TDRD10 HBE1 ECEL1 HNRNPR RIMKLA STAB1 LRRC3B ARF1 IFNB1 KCNC1 ZBTB7B OR8K1 EPS15 THAP10 CTTNBP2NL KCNC2 PRR14 PTCH2 CLIP3 NME2 ARID3C DTL SLFN12 CA14 TMEM39B SLC30A2 ENTPD2 CASP9 ICMT FADS2 PDPN AWAT2 CDC37L1 SPATA17 UBFD1 PAF1 KRT38 MEGF6 PAK1 NCKIPSD ITGB3BP AATF OR9I1 TNFRSF9 KANK2 TICAM1 PYGO1 C3AR1 LDLRAP1 IFT122 TESK2 IGSF3 GKN1 SLC50A1 CAMTA2 C2orf42 TNFRSF25 IFNE EIF3G PSRC1 SHISAL1 PDE4A SDHB ICAM5 SCO1 MYH15 MLC1 UBE4B RIMS4 PRCC PIGW HIPK3 RNF141 IGF2 TMIE OR7G2 OR13D1 ISY1 SAMM50 IGFBP4 SPSB1 PPM1J CD247 RPS6 ZBTB43 SLC12A4 SDHAF4 OR10J5 TMEM234 GNG10 ISL2 EPOR ANKRD34A RCCD1 ZNF426 LIN7A IFNW1 ZFAND5 VTN ARHGAP40 KCNA2 MLANA CEP104 PSMC3 ITGA9 GFPT1 OR52E8 UCK2 RHOU ADIPOR1 OR1F1 SF3B4 NPR1 MRPS21 CD1E H6PD FKBP9 FBXO6 ZNF681 FEM1A TRAPPC3 VWA1 ATP9A RBFOX2 TMEM223 OR4A15 OR8H3 COX6B1 KLHDC7A PHETA1 OR4C15 OR5M3 ZNF688 MZT2A IFT25 OR51B2 SRRM2 HSPA12A FMO2 NCKAP1L OR2H2 ARHGEF19 RBM8A ABI3BP FLAD1 SUPT7L OR52E4 CORO7 MOSMO EXT2 DPM1 CGREF1 COQ8A IL11RA SLC9A1 ATG4C PHF21A S100A7 CATSPER3 FBXO27 NUP133 CEPT1 CARM1 MAN1A2 DDAH1 EXOSC10 TEKT5 AKR7A2 ALS2CL MMP1 ZNF276 GRIA4 PRKAA2 CMTM8 LRFN1 CTSC PRSS23 PSIP1 HAX1 DIO1 BARHL2 MAST2 IQCF6 BICDL2 PDIK1L SLC2A12 GLTP CSTA GOLGB1 SLC6A9 GANAB GNA14 RFX5 RYR1 CADM3 STAT3 CD1B NR2C2AP OR2AT4 MATN1 TEX10 ARHGAP8 ACOT11 ALG2 PRDM2 KHDRBS1 ZNHIT3 DUSP11 MIOX KRT19 HNF1A PSENEN TSPAN2 MOB3C COL5A3 AADACL3 CD151 ALDH1L1 RRP9 PLA2G2E COPS7B NPHP1 KLHL10 MTMR2 RECK LAT PTPRU PMVK GPR3 CDK20 EIF2B3 CLCN7 MUC5AC ZNF91 EPHA2 SLC27A3 FUCA1 CASQ2 PEX14 MAG SYCP1 FHL3 RER1 CORO6 CALCB ABCA7 PHRF1 TADA3 ERAL1 KANK3 MRPL3 CIRBP TEX264 AUH UBXN4 RPS13 SUSD5 IGHMBP2 MEIS1 OR7D2 NR4A2 MXRA8 CYP1A2 FANCE KRTAP4-4 OR13C5 CHRDL2 MMEL1 HCLS1 NPW SPOP GHDC FBXO48 IPCEF1 SH3GL2 IRF7 ABCA4 VHL ZNF763 TBXA2R MPL PANX2 MPI TOE1 P2RX7 SHC3 KRT9 DENND1B HRH1 SLC11A2 BAK1 DRD4 ACD ELOVL1 DMAP1 CPT2 ACTL8 DCLK2 IFI16 FGF6 TOPORS SERINC2 RDH8 ZNF491 CDK11A RAD54L SPRED2 GPA33 NT5M IL12RB2 NECAB2 C9orf72 PDE1A HTR1E CFAP300 ZNF565 PDCD2L GJA8 ATM LCMT1 OR52E6 CD200 SPP2 CDKN1A TTC39A FGF3 TAC3 HMGCL PIAS3 TMEM183A PTGR1 OSCP1 SPATA31F1 VPS13D CDCA8 TLCD3B ZNF700 TGFB1I1 OLFML3 HCN4 RGPD5 C1orf216 ZNF621 CCDC74B GABRD CDC20 RMI2 TRIM45 MYO18A PANK4 SEC61G CLC OR10X1 AHNAK PLK3 ZNF490 AKR7L MAST3 KRT16 ZNF699 CSTF3 PDE3B PNRC1 DMBX1 ARMH1 FBXO44 DLG5 MAN2B1 TBC1D22A PLCH2 GPR153 ZNF85 ZNF408 PSMC4 CHMP1A KCNK2 ACTL9 TRMO RBM45 ILF2 AAK1 SMC5 PTCD3 AQP10 L3MBTL2 RABGAP1L ZNF689 PALM2AKAP2 TRIM17 ZNF439 TRPV4 DARS1 HMGB4 SLAMF8 DCAF12 RPL31 TCAP ZNF75A RPS6KB2 ZNF302 PXK KARS1 SHD NFE2L2 ACOT7 SPMIP5 CHMP2B PHTF1 FUT6 TCEANC2 MAD2L2 PPFIA1 LARGE1 EFHB LIMD1 ASCL5 FBXO9 IVL GLMN DRD3 ARRDC5 TDRD12 ALG6 ALKAL2 POLH GNAQ PSMB4 ACBD4 SPEN DCAF1 KCNK6 ATP13A1 ZMYM4 CDR2 GATD1 TARDBP PSAT1 CPT1B BOLA1 OR6N1 LRRC42 CGN ARRDC1 OR10A4 NUDT3 GIMAP1 PADI2 PDHB ROPN1B AMOTL2 RHCE DAZL GPX7 CAPN11 SNRPE TCTN2 FOLR2 CENPM SULT1C2 PCYOX1 TEDC2 KCNC4 PEX11B MRPL53 RAB6B OR13J1 PLCXD2 FDPS OR51M1 SLC25A22 UTP3 RASAL1 RMND5A RNPEP MUTYH NEUROD2 ITPRIPL2 KBTBD12 SPRR1A SMPDL3B ASAP3 MLST8 ACER1 KAZN MFAP2 TRIP10 NID1 AHCYL1 SF3A3 CUL9 ACVR2B CENPL ADPRS PPARG TMEM231 DDX59 DHFR2 ZNF764 SLC38A3 SLC71A2 INO80D RAB4A SPRR2A FREM1 HTR3B EXOSC3 IRAK1BP1 ADAMTS10 NAV2 APBA3 YJU2 GLIS3 OGFRL1 PHKG2 IL17RE ASNSD1 CCDC87 PEX19 ADI1 ATP6V1A BTBD8 NAGPA ATP6V0D1 RNF186 CHID1 TGM2 TRIM67 LRRC71 ELANE KTI12 TMPRSS4 ZC3H11A SFPQ PTPN14 RPL5 ZNF599 PRDM16 TPRG1L CALCA EXTL1 ATAD3C BKGD BCAS2 H2AC20 PLA2G2C PAWR NR2C2 ZNF618 CRTC2 ZNF830 NIPSNAP3A BEND6 CNP WDR47 ARHGAP29 ZNF682 DNAJC11 ZNF23 OR2B2 MYOM3 RNGTT SBK1 CREB3 HNRNPUL2 ZNF20 DIRAS3 OXCT2 SULT4A1 JAML NASP CCDC17 RND2 RFX3 FOXE1 EARS2 TLE1 SLC31A1 EOMES PARP1 SH2B1 ALDH3A1 MRPL16 EIF4G3 LMCD1 PRAM1 WASHC3 ZNF510 RALGPS2 OR13C8 VGLL4 KLHL26 CR1L DDX20 CLCF1 MAGI1 ZMYND10 LCE1B TAF3 AKNA LYN CIB2 SPRR2B TCP11L1 SLC2A7 ZNF878 RLIG1 ZNF383 UBL4B PBXIP1 TRH KRI1 OR51G1 DENND1C MPDZ IFNA14 CYP2D6 FAM20B FARSB ALG9 RBP7 S100A3 KCNK4 NDUFC2 DBF4B CRTC1 CLSTN2 GSTA5 CHI3L1 FXYD2 ABHD10 MTAP RBM4B CD22 PRPF38B EEF1E1 ATP5MC2 FAM221B KLHL18 CDRT4

Column: srep35270-s5.xls-liver_0_2_hESC-Gene
Caption: Supplementary Table 1-4
Genes (1282): MTMR14 SLC47A2 CYP4A22 LANCL1 LCE2A SHANK2 TRIO SCP2 CLCN7 ZNF461 GCLC KHDC4 THAP3 SCAF8 ORM1 LDLRAP1 PRM3 SIKE1 FOXJ3 FAM111A ADGRB2 TNRC6A EXOC6B PIP5K1C VWA1 KRT9 B3GNT3 SLC22A3 KCNG1 VANGL2 RNF20 ARFIP2 ZNG1B PTPN7 FLG MYL1 CCDC54 COL8A2 CRYBG2 THRAP3 KCNH1 SLIT3 LRRC37A PADI1 OBSCN PTGDS TMEM9 SYNC ZNF682 GAPDHS OR13J1 SERPINB2 VPS53 PCDHA8 AKR1A1 SRRM1 PFKFB2 REXO1 EP400 LHFPL4 HMCN1 PLA2G10 DDX49 C1QA KDM5B MIIP RFFL IRF7 SLC39A7 GRIK3 POC1B OXSR1 RPS10 TMEM200B RNF186 CCL8 CHL1 CREBBP RORC COG7 PTP4A2 CC2D1B DNAH2 DNAH3 PPIE MYOD1 RPF1 FN1 HDHD3 UROD PLD2 EPS8L3 RAB42 PKHD1 SCN2A APH1A TESK2 MACROD1 ZNF875 ERO1B IRAG1 SARS2 MCM2 ZBTB48 TTN CELA3B S100PBP HMGCS2 CYB5D2 KIF2C OR8K5 APOB ALG2 BAIAP2L2 FOXE3 AADACL4 PDZRN3 TTL DNAH7 TYW5 TTC22 CELSR3 NDUFS5 HES2 PLAAT4 WDR72 SNAPC2 PLIN5 SYCE3 CCDC107 MRPL37 HLA-DQB2 EAF1 LRP1B OR7G3 NBPF3 ABCA13 STAB2 TMPRSS13 HOXB9 OR9Q2 WIPF3 NUDC ZNF768 FAM131C MAN2B1 TAP2 STXBP5L ALDH3A1 C11orf65 RBM6 MYH13 DAXX TNFRSF9 MTHFD1 ALPL SIX4 MOB3C HAPLN4 SUGP1 P2RX1 OR13C9 EXOC5 NHSL3 GRM4 RCC2 GJA9 PALB2 GPBP1L1 ZCWPW2 MYOG CAPZA1 ARTN SLC5A7 PPFIBP2 LRRC47 POU3F1 KRTAP10-7 MRGPRG DNAH1 ZNF561 S1PR5 DNAJC11 TIMP3 PCYOX1 PBX4 NTN1 MRPL17 CEP85 STK40 SH3BGRL3 TAL1 NDUFB6 MANEAL AIRIM MYO19 ARID1A ZBTB9 RAB38 ZNF143 CELF2 PLEKHM2 OR56A1 KSR2 DZIP3 C1QC FAM167B LEMD2 ZFP82 USH2A DMRTA2 TMEM69 ATAD3A FKBP1B RBM8A KRABD2 AUNIP ZNF101 INSL6 BCL2L11 SYNGR1 CR1L WDR74 IKZF3 NCDN ROR2 NFIB ZNF383 PAM16 FCN3 SNRK ZNF20 PEF1 HTR6 POLR3E H2BC21 ABCC10 PDK4 XAB2 KRTAP10-5 WWP1 DPP7 PIAS1 CLP1 ADAP2 TMEM82 ZNF738 TBPL1 RARA ATP6V0B ARRDC5 FAM78B CEP43 NUP210L ZNF764 CACNA1I FMOD CEMIP2 ASPM ISLR2 SLC38A8 EMILIN1 ATP6V1G3 FREM1 SYF2 ITPR3 EFCAB7 DRC4 ARHGAP33 LEFTY1 RTKN RNPEP PTAR1 ENPP5 NHERF2 KCNC1 ARHGAP25 TMEM221 YIF1B SLC38A3 EP300 IGF1R SMAP2 CABYR ELAVL3 FDX2 MIDN ECRG4 GLTP PSMA5 WSCD2 KHDRBS1 ITGB3BP NPPA ILF2 RNF38 FAM20B TSPAN1 RABL3 SRCIN1 AGBL3 ATXN10 ZNF846 EMC3 TTC39A TENT5C SLC25A17 WFS1 GSTA3 ZNF557 MUC1 SBF2 SLC4A1 EIF2B3 PCDHA10 RPAP2 RAD51D MITF CYB5R1 H3-5 GNA15 LSM3 MUC5B PIGK OPTC MTHFR RYR2 CDKN1A AMHR2 SGO1 CNTLN TCHHL1 ACTL7B CRELD1 SEC14L5 FLG2 DST NBPF15 GSDMA KIAA2013 CCDC73 ZCWPW1 IFNA16 RASL10B MON1B LBP DLK2 CAPNS1 ATP1A1 ZNF439 CYP4Z1 AHCYL1 SYNE2 SFPQ ATAD3B RPL11 NUCB2 PLEKHN1 PHETA1 MNMIP1 ENAH GFUS SLCO2B1 QNG1 PAX7 ATAD3C SULT1A1 PAM VPS13A RECK SNX4 IFNGR1 EPHA3 PRR9 PTBP3 KIF17 CLDN19 CDH7 GDPD2 OPRM1 TMEM181 SPNS2 MBD3L1 ASGR2 CHDH TMED5 MBD4 ZBED5 CFAP141 ALDH4A1 SLFN12L ATP2B4 OPRD1 TXNRD3 DBF4B MED13L RGPD4 MLLT6 PISD PDXDC1 S1PR2 TLE2 PRKRA FAT3 HGF TPRN RAB11B CDK11A CCL3 KIAA1958 TPR MAP3K6 TADA3 RNF220 IL4R QPRT LCE1B NPL GNA14 SPATA6 OR9G4 DNAJB2 NCAPH DMTF1 FBLN2 OLFML3 DNAH9 NUBP2 TIGD1 NF1 GSTM3 CPS1 KLHL21 RANBP6 DNALI1 KRT32 ABCA12 ZNF492 OR13F1 ATP2A1 ATG4C RHCE LRRC8C PIK3R4 MPL POMGNT1 NKAIN1 OR13C3 SGSM3 RAD54L DDAH1 DHRS13 INTS5 NDEL1 ERMAP CASP1 TENT5B LCE3D CIMIP2A PXDN TSPAN19 LIG3 ZBTB8A H3C13 OR52A1 VAX2 OR52E8 UGT1A6 DNAI1 CARNMT1 SLC6A17 ZBTB17 ASH1L OR13C5 LAMC2 PTPRU ZFYVE9 PRSS53 TRIM17 FCER1A BAG1 JUND ZNF558 SLC45A1 H1-8 ADORA1 WDR26 PYCR2 EXOSC10 ACER2 PLCH2 ACTA1 TRIM6 CAMP PPCS SLC30A2 CTRC NGLY1 OR10X1 DNAJA3 C11orf96 KCTD3 PDZRN4 APC2 MUC2 JAK3 RRP7A CEP350 SLC5A4 MSTO1 KLF15 MAT2A OR10A2 WDCP NUDT19 PSENEN PPP1R1B CUL7 SLC2A1 ATXN1 PTGR1 NR0B2 MLANA RPS16 AGAP1 SMPD1 NRAS TAF5L SLC25A23 SPESP1 RNF115 ZNF564 SRSF10 CNPY3 UTRN ELL OR5J2 HFM1 EPHX1 NUFIP2 ADGRB3 PTAFR WT1 ADAMTS9 HNF1A ZFP41 TBX6 TBC1D8 OSCP1 CSPG5 CLEC4M ZNF540 FLRT3 SYPL2 NAGPA TSHZ3 SLC35B2 C9orf43 GPR171 GMEB1 S100A4 AQP7 TRPV4 MIB2 MOV10 GRIA4 ALAD ROBO2 SNF8 ZNF598 UBE2R2 TPO ALDH3A2 A2M TATDN3 ZNF506 IQCF6 IMMP1L IL36A KRTAP29-1 MGAT4C GRHL3 CD68 PCSK5 KHDC1 RBM5 ALPK3 RBM4 CTC1 KRAS SYCP2 ZNF568 PMVK SCN5A HBZ TBXA2R SLC35F3 NOX3 RO60 LDLR CD80 PCDHA7 KRI1 UGT1A10 MAML2 BTG2 PLEKHF1 SSH2 ZCCHC17 NIPSNAP3B APOC3 RAD9A ZDHHC1 OR5AP2 H6PD CSRP3 CYB561D1 MYT1L YTHDF2 SEMA4G KCNV2 MYBPH DYNC1H1 CPLANE2 VTCN1 ATM VMO1 CDC20 TKT PLK5 BCAR1 PPT1 ZNF597 TBC1D10C EID2 ASTE1 KLF17 ZBED2 CLCNKA OR51Q1 GOLGB1 PADI2 IFNA10 SPEM2 LTBP2 EIF3G DDX20 SCGB2A2 PNRC1 SLC25A39 LELP1 GJB5 TRAP1 RRP9 NDUFB10 ADGRF5 UBE2Q1 ENO3 LGALS13 UBE3B RSPH9 CHD2 SV2A SLC25A34 NLE1 NUDT22 POM121 VWC2 NUP133 KAT2B HAMP FBXO27 MACF1 MUC16 ARID4A HIF1A LSM10 CNTN1 ARHGAP8 MOSMO CACNA2D1 SPTLC1 SRM TAF10 LIN9 LEFTY2 ARMCX4 SEC61B PKDREJ KDM4B ERRFI1 PLPP6 MRGPRE CLIC4 OR13D1 FSD1 DNAH5 FAM120AOS PYY OVGP1 TRIM64C ASCL2 DDOST BAAT NPHP4 SLC12A8 FLAD1 LMNA TNNI1 OR8J3 KRTAP9-4 ATF3 NAV3 CSTF3 P4HTM PODN GGPS1 NXNL1 SCRN2 BMP8A MYOM3 WTIP RNF39 LMNB2 UNC13C BTD KRTCAP2 ACAP3 OR10K1 SRL SLC47A1 APOBEC3D BRICD5 LRP8 PICALM TGFBRAP1 OR5M8 PINK1 GRIN3A KLHL29 PET100 TPSG1 GMFG KRT6C PGLYRP3 TMEM240 ICMT PLA2G15 DUOXA2 IL22RA1 APOA1 ABCC4 ADAMTSL1 ADAR SERINC2 PCDHA9 TMEM63A TMC1 DTX3L PDCD1LG2 CLCN6 ANKRD53 ACBD3 MTMR11 CHRNG PARVB PAXX OTOGL PIPOX SCNM1 RSAD2 FCMR PROK1 FKTN AKR7A2 HK2 IFNA14 CTNNB1 TEF SPTA1 REN MTCH2 MYO9A FADS3 GAST TEX12 HCRTR1 CDH26 RUMY1 SERTAD1 CCNE1 FKBP8 KPLCE NCAM1 MMP3 FILIP1 LCE1D NEDD4 WDR88 ALX3 CPNE7 RHOC SYNE1 NVL OTOG IGFN1 SIDT2 ITGA9 RUNX1T1 IPO7 TOR3A LDLRAD1 MELK TCEA3 ZNF486 YOD1 RAB1B TUFT1 B4GALT1 WDR5B HINT2 ANKRD18A HMGCL PALM2AKAP2 C9orf72 GNAS CCDC51 KRTAP9-2 SELENOV PPP3R2 BAK1 ZBED6 MYORG MESD TOP6BL C2CD4D FBLIM1 ISYNA1 TMEM63B TRIM46 PRUNE2 ART1 NPR1 ADAMTS7 ZC3H12A IQCB1 EEF1G TMEM183A GRP OR6P1 IMPACT SESN2 HECTD3 DOCK6 CELF5 AGBL1 SPC24 TMEM220 SF3B4 NUDT17 RCAN3 DACT1 HHATL PRSS50 PHF13 MYBPHL CHRNB2 IBA57 TRA2B NNT OR52H1 EBI3 TRIM11 AGBL4 DNAH8 MMACHC APRT ONECUT3 ATCAY POU2AF1 TSBP1 EPHA2 ARFGAP3 SMPD4 AHI1 HEMGN UFC1 CDRT15L2 TMEM201 CUL4A GBA1 ZSWIM8 CORO1A CACNA1B USP7 DMBX1 MED8 DNER MYH8 SMAP1 SPAG17 ZMYM4 FBXO17 CSMD2 CDC27 DNAJC25 PEG10 E2F8 NPDC1 FAT4 NIPAL3 OR51I1 CA6 ZNF420 FGD6 GPR153 FUCA1 GSTM1 CSF3R PLIN3 UGT1A8 SH3YL1 XPOT PLOD1 OXTR UTP11 ZP3 TRIT1 AHDC1 OR5T2 TDRKH RCOR2 EDEM3 MRPL10 OR51G1 NUMBL PIAS3 ABTB1 ZNF208 HP1BP3 PRR5-ARHGAP8 DPP3 SH2D5 CFLAR POGZ ATG7 CSMD3 ZFC3H1 KDM1A IL37 OSGEPL1 PDE10A IRF2BP2 RNPS1 H2AC21 TAF6L SERAC1 GUCA2A KCNAB2 OR10A5 TNNT2 PRKAA2 SPIN1 ALDH9A1 TRAPPC3 MAPK12 CERT1 PEX6 SGCA DPP9 NNMT GOLGA6B TSC2 THOC6 CCR4 BOC LTBP4 PTCH2 CCDC142 MRPL53 STMN1 ATF1 S100A3 MFSD2A SMC2 GUK1 ALOX15B RGL3 HAO2 CYB5R5 ZNF337 CDH12 PSMB4 FCER1G LRRIQ1 TMEM39B OR13C2 FAM187B TRIR GOLT1A ZNF257 PSMD4 PAPOLA RASEF ISLR HEMK1 ZMPSTE24 ZNF793 KCNH8 PPP6R3 FOXN1 RAD23B ACR RAP1A TMEM59 CALML6 PEX19 FLYWCH1 ZNF442 RNF11 ZNF654 PYGO2 PLAAT5 CROCC TXNDC11 OR52D1 PLA2G2C PCDH10 GSTM2 DPPA2 TSSK3 PAK5 PSMC3 PAQR7 EPHX4 SPMIP6 IL33R GNB1 EHMT1 RNF19B ZNF195 NCCRP1 SPRR3 POLDIP3 ROM1 ZNF563 DSEL HMGCR CEBPG RSPO1 B3GAT2 HERC1 GRIP2 CRCT1 IGSF3 LMO7 E2F2 SZRD1 C1orf122 FAAP20 CHRDL2 EPHA10 SEC22A SPRR1B ITGB5 PDF KLHL27 MAP1LC3C KCNN1 RAD18 PGPEP1L SH2B1 KCTD6 OGN PIEZO2 TBX19 DTL XIRP2 PPP4R2 STIL ABCA1 NBPF10 ISL2 CA14 OR4C16 MAP7D1 ZNF253 STXBP2 PGD DAP3 KHDC1L GPSM2 POU2F1 AHNAK CHRNA10 MKNK1 ZW10 RIF1 BTBD18 ALG12 CLIC5 TIMP4 HMGB4 PROS1 ATP10B GNAI3 SLC39A1 SCN1A PTPN12 SPAG7 IFNW1 TDRD7 EMX1 IL12RB1 THEM4 DYNLT4 MUC17 SPRR2F DYNC2H1 KCNQ4 TRIM71 ASNSD1 LIX1L GOLGA6L10 DSPP SETD5 AKR7L DIRAS2 RGS4 LCE1E ATP13A2 CELSR2 MPZL2 IL21R ZNF77 DENND2D LGALS9B ZNF562 OR5I1 ORC1 ZNF804B ANKRD13A ZMYM1 ZNF90 SLC22A15 ZNF536 LANCL2 ZNF626 SUPT7L ZBTB7B GTF3C3 DNAJC13 ERBB4 PRX SPON1 MRTFA HEYL CAP1 RNF149 GATAD2B HIVEP3 TNFRSF4 FDPS RLF MEX3D SLC9A4 TSPO CEPT1 TENM2 CARMIL2 MIA PLEKHG5 TICAM1 TSPAN4 SELENOH ANAPC1 STIM1 RYR1 CACNB4 LUZP1 DPF1 KIF14 PLK3 LIN28A H3-3A C1QL4 C11orf87 ETAA1 CFHR2 PCDH15 BARX1 CHMP5 KTI12 CDKN1C DENND5A PRDM2 WSCD1 DMXL2 ZNF263 TMPRSS5 CTCFL KRTAP3-2 FAAH VIRMA CCL25 MEPCE FOXD2 TNFRSF8 FMN2 RAB5A ELOVL1 RAB3IL1 INCA1 ULK4 TBC1D22A DNAH11 ARHGEF10L CAMSAP2 CENPF GNAT2 CTPS1 OR5AK2 HMG20A INTS3 GJC2 DNAH14 SRSF4 TM2D1 ZNF878 MOB2 H2BC17 CAMTA1 UVRAG CFHR3 TAF11 DENND2C SSU72 MMEL1 PRODH2 DCUN1D3 ALG6 DOCK3 GKAP1 ANKRD36 PPP2R1B PSMB2 COL9A2 MADD SPEN TMC7 MUC5AC SNX27 SF3A2 CNTNAP1 ECE1 PLXND1 H3-4 RHAG NTAN1 CFHR5 GADL1 NETO1 AKR7A3 HSPB6 ZCCHC14 AIM2 ZYG11A APBA3 NFE2L2 IFT25 DRC5 UBIAD1 RHOF ERC2 PRPF40A FANCG FARSB TTC13 PTPRQ FOXI1 ALCAM FNDC5

Column: srep35270-s5.xls-meninges_0_3_IMR90-Gene
Caption: Supplementary Table 1-4
Genes (68): CIB4 MBTD1 YJU2 PTPRS MAT1A MTFR1 STON1-GTF2A1L LIPA COL22A1 PPP2R5A ADAMTS18 CDKN2A KHDC1L GRID1 RIMS1 ZSCAN10 HADHA ABCC11 SPTA1 PITPNM1 ATF6 CACNA1C RBM19 KMT2D HECTD2 CABLES2 EIF2B3 DHDDS PTPRT FAABTP SBNO1 MYLK H2AC20 HTR7 PSMD3 PTCH1 HELLS COL7A1 GNAQ DISP1 TCL1B FOXP1 MCHR2 TOPORS AIP TAF1L UPF1 NR5A2 RBP3 TSSK3 TACC2 KCNK10 SP110 TROAP GRM4 CD4 FAP ABTB1 ZNF485 CA5A ATG9A PPP2R1B SF3B2 OR7D4 MMP19 CR2 SPOCD1 SFPQ

Column: srep35270-s5.xls-meninges_0_4_hESC-Gene
Caption: Supplementary Table 1-4
Genes (37): ZNF568 SPOCD1 TPR SPTA1 SP110 DHDDS VAV1 LCE1A EIF2B3 UBR4 KAZN VPS13D ZCCHC14 PITPNM1 GNAQ CDKN2A OR10T2 MYLK YJU2 ADAMTS18 UPF1 HNF1A SLC6A9 MKNK1 AIP CHRNG OBSCN PTCH1 MEGF6 SFPQ TOPORS NRAS CFH TAF1L TSSK3 ABTB1 KNTC1
